Paper: PMC7973213
Source: Rummagene, which extracts columns of genes from supplementary tables. Genes are given as human symbols even where the study used another organism, and not in the table's order.

Column: fphar-12-631891.nxml--Name
Caption: 6-well plate on ice. The concentration was measured and target gene primers were added (**Table 1**)  Sequences of the primersIL-1βIL-6IL-8MMP-1MMP-3MMP-2MMP-9VEGFGAPDH
Genes (6): MMP9, VEGFA, GAPDH, IL6, MMP3, MMP2
